Paper: PMC4801118
Gene lists read by software from the paper's tables and supplementary files (Rummagene). Names were converted to human gene symbols, whatever the organism studied; row order is not kept.

Column: v1.xml-Table_2-Parent_gene
Genes (38): COXFA4, PIRT, HBB, COX5B, FKBP1A, ATP5ME, EIF5A2, FAU, COX7A2, CRABP1, MYL6B, PEBP1, PPIA, SKP1, NPY, GNG10, NDUFS6, SF3B5, TXN, COX7C, UQCRH, SUMO3, RPL26, ACP1, UQCRQ, NDUFC1, TMSB10, HBA1, MRPL27, SNRPD3, UBA52, H2AC4, COX6A1, MIF, GLRX, NDUFS5, COX5A, CTSD

Column: v1.xml-Table_3-Unnamed_0
Genes (16): MYL6B, COXFA4, UBA52, PEBP1, NDUFS5, SKP1, FKBP1A, COX7C, COX7A2, PPIA, COX5B, HBA1, UQCRH, SF3B5, MIF, COX6A1
